Paper: PMC4746932
Gene lists read by software from the paper's tables and supplementary files (Rummagene). Names were converted to human gene symbols, whatever the organism studied; row order is not kept.

Column: 13073_2016_268_MOESM9_ESM.xlsx-Sup_Table_8-Supplemental_Table_8
Genes (16): SMC3 MCM4 TYMS SMPD4 FEN1 TK1 MCM7 CDC45 RNASEH2A CCNA2 CDK1 ATP6V1G1 GFPT2 CDC25C RFC3 CHEK1

Column: 13073_2016_268_MOESM11_ESM.xlsx-Supp_Table_10-Supplemental_Table_10
Genes (77): UHRF1 CHEK1 ALDH2 NGFR VPS45 DGAT2 HIBADH PAK1 MGAT4C SIPA1 CYP3A4 MCEE SMC3 AKR1A1 FANCI PLPP3 MCM7 CCL21 PXN ATP5MF ATP6V1C2 HSD17B10 PIGN POLR2F IL7 TK1 TYMS MCM4 LEPR RAB22A TNFSF13B POLR2D ACKR3 PF4 AMT CRYL1 AP2M1 BIRC5 EZH2 IL17RB IQSEC3 CCNA2 FANCD2 GUK1 AURKA KNL1 PON3 ALG9 GNAI3 IL20RA EXTL1 GANAB BMP7 TNFRSF4 MAPK1 CCL18 TXK GNG11 GMPR2 AOC3 DLGAP5 CDC25C PDE3A LPL CSAD HSPA1B ZFYVE16 MGLL TNFRSF9 H2AX ST8SIA5 SH3GLB2 CDK1 RFC3 IMPDH2 AFDN GALNT18
